Gene lists read by software from the paper's tables and supplementary files (Rummagene). Names were converted to human gene symbols, whatever the organism studied; row order is not kept.

Genes (7): ATP5PF, F2, F3, F5, F7, F8, F9
Column: BMRI2022-2467574.nxml--Formulation_code
Caption: well as a three-dimensional RSM plot for drug release percentage, are provided in Tables **5**  Response parameters of various formulationsF1F2F3F4F5F6F7F8F9

Paper: PMC9420627
